Paper: PMC10544896
Gene lists read by software from the paper's tables and supplementary files (Rummagene). Names were converted to human gene symbols, whatever the organism studied; row order is not kept.

Column: DataSheet1.docx-0-Supplementary_Table_S1_Human_gene-specific_primers_for_qPCR
Caption: Click here for additional data file
Genes (10): CACNA1C, CACNA1D, CELF1, GATA4, MBNL1, MYL2, MYL7, PPIA, RPL22, TNNT2
